Paper: PMC11788427 (part 3 of 3)
Gene lists read by software from the paper's tables and supplementary files (Rummagene). Names were converted to human gene symbols, whatever the organism studied; row order is not kept.

Column: 41467_2025_56543_MOESM5_ESM.xlsx-RiboTISH_ncORFs_Panc-gene_id
Genes (89): SKIC3, COPB2, NOMO3, AGL, DICER1, COPA, LAMB1, SMARCA2, MGA, CTNNB1, TRRAP, SYNE2, MON2, PHLDB2, SPEN, GANAB, SIN3A, APC, NOTCH1, UNC45A, AP2B1, NCAPD2, DDB1, ATP2A2, C5, ADAR, SF3B1, BPTF, GCC2, WDR6, N4BP2, MEGF8, EIF4G1, DAPK1, JAK1, IARS1, SMARCA4, MACF1, ANKHD1, UGGT1, HYOU1, FLNA, TSC2, EMC1, FLII, CHD8, MINK1, PPL, RAD50, MTOR, LRPPRC, ANKRD11, AKAP9, PRPF8, IGF2R, ARFGEF2, GBF1, PLCG2, FLNB, HECTD1, MED12, MSH6, KDM5B, UNC13B, VCAN, ANKFY1, PHF3, CEP350, ADGRL2, DHX30, VCP, AARS1, PAM, SNRNP200, GOLGB1, CTNNA1, HK1, DYNC1H1, DNMT1, TRIP12, PBRM1, MYH10, SETDB1, PTPN23, PCNT, KIDINS220, DST, IPO4, ATRX

Column: 41467_2025_56543_MOESM5_ESM.xlsx-RiboTISH_ncORFs_Panc-gene_name
Genes (90): MSH6, SPEN, EIF4G1, SETDB1, TSC2, VCP, DAPK1, SYNE2, HECTD1, EMC1, SIN3A, ANKHD1, HK1, ADAR, MED12, VCAN, CTNNA1, GANAB, FLNB, PLCG2, DST, LRPPRC, PCNT, LAMB1, TRRAP, MYH10, UNC13B, ATP2A2, C5, COPB2, PPL, COPA, JAK1, UNC45A, AP2B1, MACF1, RAD50, PRPF8, PHF3, GCC2, AGL, ANKRD11, SMARCA4, PBRM1, NCAPD2, SNRNP200, SKIC3, TRIP12, GBF1, CTNNB1, ARFGEF2, CEP350, MGA, AKAP9, KDM5B, ATRX, HYOU1, NOMO2, WDR6, MEGF8, SF3B1, DICER1, AARS1, DDB1, N4BP2, PTPN23, CHD8, APC, UGGT1, MON2, MINK1, NOMO3, MTOR, BPTF, IPO4, PHLDB2, KIDINS220, FLII, PAM, SMARCA2, IGF2R, ADGRL2, ANKFY1, IARS1, NOTCH1, DNMT1, DYNC1H1, FLNA, GOLGB1, DHX30

Column: 41467_2025_56543_MOESM5_ESM.xlsx-Ribotricer_ncORFs_Panc-gene_id
Genes (137): IDH3G, ATP6V1G1, NDUFA5, SCP2, ATP2A2, KDM5B, NUCB1, GNAS, P4HB, SULF2, ARPC4, SEM1, NAGK, PSMD11, PEPD, RGS4, MACROH2A1, GC, HNRNPL, LRPAP1, TMED1, PQBP1, EFHC1, FDFT1, ERGIC1, HSPA8, GPC3, NIPSNAP1, MBP, CMTM3, SYVN1, MBOAT7, PSMA2, CKB, MYL6, NME1, DBNL, CERS5, SLC29A4, POLG, RPL14, G6PD, POR, SAR1B, ATP6V0A1, NDUFA3, LOC112694756, HSP90B1, CANX, NDUFB8, MAGT1, UBE3D, RPL37A, YIPF3, RELA, GABARAPL2, ATP5PO, CTSD, TIMM8B, MATN2, VPS28, HIBADH, CTSA, RPL19, RDH11, COPA, RPL11, PROS1, WASHC2A, ALDH7A1, SAE1, GANAB, VLDLR, COMT, NSF, NDUFB11, PCDHGA3, SPOP, AP2M1, CTNNA1, PLS3, SSR2, SORD, MAP1LC3B, ERP44, TUBB3, SERPING1, POMP, DDB1, APLP2, SSBP3, FAM162A, TSPAN3, SERPINA1, ERP29, USP22, DCAF7, RPSA, RAN, SEC61A1, HLA-B, CALM1, NDUFV1, OLFM2, HID1, TARDBP, TBCA, PSMC3, GTF2I, OCIAD1, TSPAN7, VCP, NOSIP, DNAJB14, TMEM222, CDC42, FAM32A, EIF4B, RIT1, IDH2, HSPA9, FKBP10, DHCR24, CALR, ADD1, ECD, H2AC21, PHGDH, AP1S1, ACTR1A, NET1, WDR6, WBP1L, UQCRC1, C12orf57, PCDHB2, KIDINS220

Column: 41467_2025_56543_MOESM5_ESM.xlsx-Ribotricer_ncORFs_Panc-gene_name
Genes (136): H2AC21, TBCA, RELA, PSMC3, SAR1B, SERPING1, FDFT1, CTSD, ATP6V0A1, ECD, HIBADH, GPC3, SULF2, SPOP, APLP2, GANAB, TUBB3, ALDH7A1, POMP, TSPAN7, RPSA, NAGK, PCDHB2, SLC29A4, CALM1, DBNL, POLG, NOSIP, NDUFB11, FAM32A, TIMM8B, C12orf57, CMTM3, DNAJB14, OCIAD1, NDUFA5, GNAS, UBE3D, KIDINS220, SCP2, CTNNA1, CKB, WDR6, GABARAPL2, ADD1, UQCRC1, DCAF7, GC, EFHC1, SORD, IDH2, NDUFA3, CDC42, MACROH2A1, DHCR24, MBP, HSPA9, PSMD11, PHGDH, SYVN1, VCP, PCDHGA3, DDB1, NME1, NDUFB8, GTF2I, MBOAT7, VPS28, CTSA, FAM162A, SSBP3, VLDLR, TMED1, RPL19, SAE1, OLFM2, RPL11, NDUFV1, MAP1LC3B, LRPAP1, HSP90B1, MYL6, SERPINA1, SSR2, WASHC2A, WBP1L, COPA, ATP6V1G1, PSMA2, SEC61A1, COMT, HID1, RIT1, YIPF3, ATP5PO, RPL37A, HNRNPL, HLA-B, PLS3, G6PD, POR, EIF4B, MAGT1, RPL14, NIPSNAP1, TMEM222, CALR, RAN, ATP2A2, ACTR1A, TARDBP, CERS5, MATN2, PROS1, NET1, USP22, ERGIC1, CANX, IDH3G, AP2M1, SEM1, ERP44, PQBP1, RDH11, AP1S1, TSPAN3, RGS4, FKBP10, NSF, KDM5B, P4HB, HSPA8, NUCB1, ERP29, PEPD, ARPC4

Column: 41467_2025_56543_MOESM5_ESM.xlsx-PRICE_ncORFs_Panc-gene_id
Genes (999): CDH10, PSMA7, EDEM2, TPST1, FEM1A, HEPH, ZNF22, ETV3, TP53INP1, BFAR, COX4I1, OCLN, KARS1, SLC60A2, PNPLA4, METTL2A, NDUFAF8, NR2F1, MRTO4, KIF5C, GNB1, DLL1, TAF7, DACH1, AKAP11, ARCN1, ONECUT2, PCNX4, SVIP, PRSS1, SLC38A7, RALGAPA2, NCAPG, ZNF592, PLD3, GRK5, TOM1L1, LRBA, RCBTB2, FDPS, PAGR1, CHAMP1, MMP15, ACLY, ARHGAP33, ELF1, PRMT2IP, TRAPPC6B, ZNF184, GPC6, FAT3, ELL2, FBXL15, GANC, ONECUT3, DIS3, FEV, ZNF808, PSMC5, HNRNPF, CDK13, ZNF354C, BNIP3L, ANXA5, KAT6B, VPS39, VIM, PAK3, ETNK2, SNRK, FUT8, SLC9D1, YWHAE, KPNB1, ALDH1B1, DYNLL1, RNF43, CNOT6, WDR7, CCNJ, ZNF426, RNF141, STT3A, DR1, SREBF2, MRPL51, PIGP, INTS13, MRTFB, RRM1, ARMCX5-GPRASP2, EIF1B, GMPR2, TGFBR3, ARFGEF1, UBE2Q2, ATF7IP, GAA, HNRNPLL, MPRIP, ORMDL3, ADIPOR1, TYW2, RGS17, MYO5C, CHSY1, PICALM, CARD8, LRP5, TMEM178B, CUTA, CPE, PCDHGB7, EIF3CL, BTG1, UBXN2A, PPIP5K2, MSL2, H2BC5, UTP3, SEC13, TSC1, MBTPS2, RPL35A, HSPA4, LOXL1, PIGW, TMEM125, NUDT21, CNOT7, TPST2, PEX2, DPY19L1, MAP9, MLLT3, COL26A1, ZNF883, MTA2, CIRBP, MFN1, CALU, S100A6, NUCKS1, ENPP2, SFXN2, SGMS1, CERS2, UBE2D3, POLL, RNF44, SELENOK, STRAP, RPL36, TPT1, PDLIM5, TULP4, ZFYVE1, NDUFA11, CRLS1, FUNDC2, PRR12, SCG3, ITGB1, SPATC1L, ZCCHC17, NUDT5, GTF3C6, CSE1L, SMCHD1, SENP5, DNAJA1, SPINK1, OSTF1, MARVELD2, EVL, MRPL18, CHD7, MIS12, CACNA1A, SERPINB6, PDE3A, ZMYM2, SMAD6, AHSA1, TAF12, APBA3, PHLDB2, SLC71A1, HPS4, EBP, WBP11, CMIP, YIPF4, LIX1L, DDX46, NKX6-1, IRF2BPL, KLC2, UBA1, TTR, ERGIC2, TRAF7, PNRC1, CPA2, ISG20L2, FLRT2, ARL4C, C1orf21, COPS2, NHERF1, AKAP1, KCNH1, CARNMT1, MRPL33, HCCS, DNAJC13, LRP1, NRCAM, G2E3, RAD23B, MTPN, HS3ST5, ECE1, METTL4, UBE2M, AIFM1, BEX3, ARHGAP28, RBBP6, TMEM50A, ARID3A, C5orf24, MFNG, RAB5C, SOX12, H3C1, NACA, ZNF561, PPP2CA, TM9SF2, MSH2, DNAJA2, RIOK1, ZNF189, EEF1A1, TMEM196, RPP14, ZNF682, WDR82, CGGBP1, NDUFA1, LYPD6B, MAT2A, SLC49A4, CFL1, ORMDL1, H2BC8, H4C9, CDC42BPG, MPHOSPH9, CDC42EP4, PPP1CB, SETX, CTDSPL2, CASD1, NHLRC2, DEPTOR, HMBS, SYT16, AUTS2, PDXK, BTBD7, SOX4, TSPYL2, PDE3B, CERS1, ZNF260, ANKRD50, TMEM259, ACTR1A, PRPS1, RALGPS2, ISCA1, EMD, ZNF143, COP1, NRDC, PSMB3, DNAJC30, OSBP, RNF138, GCNT1, VSNL1, N4BP1, STX16, ACBD7, MAP2K6, SLC23A2, DSC2, FKBPL, ERICH5, ASF1A, ATP2B1, EXOC1, NECTIN1, CALM3, VPS37A, SEMA4G, OTUD7B, CEBPG, WDR54, ENTPD7, TMEM208, CTBP1, GSR, COL4A6, SF3B3, ZDBF2, RIC8A, ZNF474, LURAP1L, TUSC2, NARS1, RBP1, ZNF718, CCNC, KIAA0513, FAM229B, CDK17, GALC, GPRC5C, CPN1, UBA52, YME1L1, CDR2, DBP, PRRC2B, C11orf71, UHMK1, MTMR6, THOC6, SRSF9, HEXIM1, H4C16, ZNF462, GABARAPL1, LRIG2, SRSF6, RNF115, FAN1, ALG1L2, NDST1, SAC3D1, OSBPL8, RNPEPL1, USF1, DUSP14, SPRED2, SLC39A9, EOLA2, MRE11, HADHA, PANX1, USP21, PIP4K2B, ZNF770, ASAP1, H4C2, CHD9, MORN2, CENPO, ZNF322, SLC35A5, SPATA13, ZDHHC6, DGCR2, SYNGR2, DHX9, ZBED5, ATP2A3, FRAS1, MARCHF8, PAG1, CASK, BRD2, ATF1, HNRNPA0, SUPT6H, MGAT2, UBE2D2, TVP23B, NPC2, APMAP, CLDN12, RBM3, DGCR6L, DHTKD1, MAOA, FN1, SH3BGRL2, CDKN1B, EFNB2, GNG2, ADD3, TBP, GPT2, FBXL19, NBR1, THRB, IRF2, CABIN1, HNRNPD, MRPS15, VAV2, ETV6, ZNF384, TSHZ1, SPTBN1, RHOH, F2, NRSN2, CDK6, SLC25A5, NEGR1, GPBP1, NCSTN, HNRNPA1L3, C17orf100, NDUFAF4, ZMYM4, PAPOLG, COX14, AMIGO3, TFDP2, PDIA4, ZMPSTE24, KDM4A, SQLE, RARB, HMGCR, PPP1R16A, TLE5, RNF167, TSSC4, DHX32, UBIAD1, BBIP1, RNF26, WDR41, PPP1R10, MATN2, DNAJC4, MAP1B, ZNG1A, TGFB2, NDUFS1, MAPK6, SEPHS2, TAF9B, PAK4, LPGAT1, KLHL9, LRRC56, RAMACL, CNGA3, NCBP1, AGO1, PREPL, EIF1, SMPDL3A, LMAN2, GNAI3, SPTSSB, TTC27, BMS1, INSIG2, SLC6A8, SLC25A36, GPBP1L1, OTUD4, NKAPD1, TLN2, EPHX1, XPO6, ACOX3, MAP2K2, CBX5, DROSHA, CARHSP1, HNRNPK, MRPL30, MRPL42, VMA21, CDC42EP3, HACD3, CNIH1, DCBLD2, DOK4, MEST, GTF2H5, AFDN, FBLIM1, ACAA2, EGLN1, H2BC7, WDR45B, RYK, PRR14L, NOP10, RSPH1, TSC22D2, NALF1, ABHD12, TMEM184C, MTIF2, KPNA1, ERH, STK24, TUBB, LAMTOR3, TBC1D22A, H2AX, PTHLH, TRIM26, RAMAC, CHD2, MGAM2, FASTKD2, CAB39L, SLC39A10, CHGB, EIF3K, DCAF16, ST6GAL1, GTF3C5, RBM18, APOA1, CD36, H1-0, TTLL5, TRIB2, STARD7, DNAJC3, MAN1A2, ANKRD13C, ENAH, UPF2, TET2, POLR2G, OSBPL2, DNASE1, FBH1, DUSP16, MFAP2, EP300, INKA2, DENND4B, HNF4A, MINDY3, ATXN7L3B, MFN2, ACTMAP, FAM124B, ZUP1, BCL2L1, LMO3, ACTR2, ZNF24, SCARB2, PPP2R5A, CITED2, ZNF732, PPIL1, SHC1, RBM19, PDZK1, PXYLP1, CFAP298, TNRC6B, CDK2, TIMM10, C1D, KXD1, KRABD2, DOLK, GFPT1, ZNF706, PLAC8, UBTD2, SELENOF, BCL2L13, SPINT2, DHX40, FAM167A, COA6, PELO, LIN28B, DCC, ENTREP3, ATP5MK, DICER1, COMMD4, COL18A1, MRPL20, PKIA, ARL15, SLC38A1, PLAAT5, SPPL3, TBC1D14, CCDC167, MRPL13, GOLGA7, BEX1, COL4A5, RPL36AL, PAX4, DNAJC16, TMEM181, CREBBP, MPC2, UNC13B, ABHD13, ATRN, ERLIN1, H3C6, NDUFB11, RPL11, ZNF608, SNRNP40, ASCC3, ATP2B4, PABIR1, SLC7A8, HMGA2, TAF3, SPINT1, UBE4B, SS18L1, MAST4, MOB1B, RESF1, FASTKD4, ABL1, ROR1, LRRC28, POM121, TMEM115, NLGN1, ATP5PF, RDH10, GCNT2, CWC15, BRWD3, DEMA1, SEMA6A, LRRC8D, ASCL1, H4C5, CAMK2N1, CERT1, LHFPL2, DSP, ECT2, TRIM13, SMARCD1, RNF121, ZNF740, NAA80, SLC16A12, MSL1, CAMSAP2, H4C4, CBX1, PFN1, TMEM131, RNF20, CDR2L, RPSA2, ZFAND5, TMTC3, ACAT2, RB1CC1, ATP5F1E, CDC26, NALF2, ZNF620, LGR4, RWDD1, VIL1, AGGF1, ZNF800, MTSS2, TOP2B, INPPL1, NET1, CNIH2, AK1, USP5, PTEN, KLF13, SRGAP2C, LMBRD1, HEPACAM2, FAM204A, PPP1R8, LEMD3, PNRC2, TMOD3, CALY, FDX1, TLCD4, MARCKSL1, ZDHHC2, CAPSL, RPS15A, NOP58, TSPAN14, DPYSL2, CHGA, IPO11, DTX3, RBM15, MET, HPN, SDHAF3, UBE4A, EGLN2, EIF2B2, MX2, MATR3, SEC22B, COX7A2L, LSM10, PRP4K, UTP20, WWC2, NBPF1, NFE2L1, KCNMB4, PLEKHM1, TBC1D5, CMSS1, COPS8, HUWE1, STAU1, PPP1R3C, MAPK8, SEC16A, RCAN3, ZBTB17, TMEM9, SHOC2, SIX5, MYL12A, NUP50, CCNA2, KCNJ6, COX16, ARMCX1, XRCC6, PPDPF, MBTPS1, MRPS7, MAML2, CDK4, TPMT, B2M, CLCN3, SCAF4, UBAP1, RAPGEF6, TRIM50, CDO1, GATA6, THUMPD3, MIF, PEG10, C14orf132, METTL13, HAPSTR1, FAM131A, TMEM203, LMBRD2, PIK3R4, ZNF484, MOB3B, TUBA1B, PCDHA2, URB1, ATP5MC3, FBXO46, UBC, ATP5F1B, UBA2, PYURF, POMK, MEGF9, ATOSA, RALB, MSL3, VAPA, MPV17L, ATP6V1C1, RBFOX2, CLIC1, NICOL1, IHH, SUMO2, PGRMC2, TRIM28, USP6NL, SNRPB, PTBP3, DAPK1, FZD3, EID1, CBFA2T2, CGN, DUT, LAMC1, PEBP1, CMTR1, BIVM-ERCC5, RPL9, LINGO2, F10, TTLL7, WASF2, TCAIM, RAD23A, ARRDC3, SRGAP2B, THOC7, TMEM39A, TMEM230, TMSB10, CWC22, C19orf53, SLC35F5, ZNF611, TMEFF1, PDIA3, RBMX, DHX16, ACP1, SH3RF1, TRMT112, TCAF1, DEDD, PTTG1, GABRB3, GTF2I, MACO1, EXT1, ARHGEF12, FBXO11, SH3BGRL, LRIG3, RAB5IF, UBL3, SLC39A11, TMEM65, LIMK2, TRIP11, ARL6IP5, DNALI1, SIRT2, RPN2, TTC3, NEUROG3, C2CD3, NPM2, CLIP2, PCGF3, ARMC1, GPR160, DAG1, F11R, SUPT7L, NR2F2, LBR, ZFP69B, COL12A1, XPO1, SNRPD2, ATF4, RRS1, TES, TIMELESS, CBX3, DEPP1, DARS1, SF3B5, FREM2, ST8SIA3, LDHA, ACTR8, DNAJB6, ABCE1, ACVR2A, SLC30A5, FNDC3A, PPIA, ARMCX2, RPN1, GIPC1, GDPD5, STMN1, RNF220, VAC14, DNMBP, LIMD1, TBCK, ALG12, MCM3AP, TPR, DCLRE1B, ICE1, WTAP, SELENOP, ZNF319, NDUFB9, TRIM39-RPP21, VTN, CIAO2A, HCFC1, SERINC3, STC2, PSMA4, IGF2BP1, TRIM8, TMEM59, RASSF8, RNF13, SAR1A, SLC35B4, FAM171A1, SCG2, MAGEH1, MMUT, SPATA2, RXRB, MCM6, GNL1, HMGCS1, CBS, HOXA1, PRDM10, SCD, JARID2, C6orf62, PAPOLA, WAPL, PHF10, SDF4, H2BC6, MYC, ERVK3-1, RCN1, CFAP107, UBA5, JAG1, PITHD1, TPX2, PYCR2, PSPH, COX8A, TUBB2B, SATB1, PAM, CYP51A1, GRK4, PRCC, DCX, MAN1A1, ZNF287, CNOT9, ABCC5, ARF6, RUVBL1, ST14, CLASP1, SIK2, PRR7, SH3PXD2A, ATP5MJ, SLC39A7, PCBP1, KIF5B, TVP23C, EFCAB14, MID1IP1, PDIK1L, BRINP2, SCGN, HSPB8, ABT1, COLGALT1

Column: 41467_2025_56543_MOESM5_ESM.xlsx-PRICE_ncORFs_Panc-gene_name
Genes (1005): VIL1, GANC, FASTKD4, GRK4, C2CD3, ZNF474, ELF1, LSM10, COLGALT1, TTLL7, SRGAP2B, SERPINB6, UBAP1, ETV3, TPX2, KCNMB4, GABRB3, SUPT6H, VMA21, GIPC1, PFN1, LDHA, TLE5, ONECUT3, RNF44, ZBED5, NUDT5, SOX4, PPP2R5A, SS18L1, MSL2, AKAP1, CACNA1A, ZNF740, RBFOX2, FBLIM1, ISG20L2, PSMB3, AMIGO3, UBTD2, UPF2, ENTPD7, RARB, CERS2, COP1, ECE1, COMMD4, PTBP3, SCGN, MAPK6, CNGA3, ERVK3-1, PIGW, KIAA0513, HEPACAM2, SNRNP40, ACAT2, KLHL9, ABCE1, DOK4, RPL36, DEPP1, SPINT1, CD36, POM121, ATP2B4, TMSB10, SENP5, CALY, EDEM2, RALB, NALF2, ZFAND5, MTIF2, KLC2, TPR, EMD, PITHD1, ATF1, SLC6A8, LEMD3, APMAP, SLC49A4, SCD, TPST2, ANXA5, MRTFB, OSBP, TBP, CITED2, BRWD3, PSPH, TMEM203, JARID2, GCNT2, PTHLH, KIF5C, SPATC1L, PCDHGB7, BMS1, FBXL15, SLC60A2, FAM171A1, PPDPF, ATF7IP, H4C16, CBX3, GTF2H5, EIF3K, URB1, IHH, TLCD4, CGGBP1, UBA2, C1orf21, LIMK2, BRD2, BCL2L13, ARMCX1, FBXO46, NBPF1, ANKRD50, AGGF1, APOA1, RALGPS2, GPBP1, PKIA, SLC35A5, S100A6, H1-0, GPC6, PNPLA4, CSE1L, NEGR1, EIF3CL, ABHD12, UTP20, PPIL1, CWC22, UBE2D2, SCAF4, PRR7, GNG2, TIMM10, H4C5, SDHAF3, MAP9, CFAP298, SPTSSB, VIM, C6orf62, NAA80, RIOK1, PXYLP1, ZNG1A, CABIN1, DPY19L1, MGAT2, FAM131A, ACTR2, MAPK8, HUWE1, AHSA1, USP5, PEX2, RNF13, CCDC167, INTS13, CDC42EP4, PTTG1, LINGO2, ATP5MK, SF3B5, THUMPD3, UBXN2A, KIF5B, TMEM65, METTL4, PEG10, SNRPB, OSBPL2, RNF115, PAX4, UBA1, TVP23C, HEXIM1, BCL2L1, CTDSPL2, TMEM125, DNAJA1, YWHAE, PNRC2, ABHD13, DGCR2, ZNF319, SETX, VAPA, DBP, HMBS, ZDHHC2, SHC1, BRINP2, CMIP, RAD23B, RHOH, GTF3C5, MPC2, DICER1, MOB1B, DARS1, PCBP1, ATP5F1B, DHX40, CWC15, HSPA4, SLC39A11, STARD7, TFDP2, RUVBL1, MT-CYB, GPBP1L1, ENTREP3, ZNF462, OTUD7B, ZNF682, PNRC1, TUSC2, LOXL1, ORMDL3, RESF1, PPP1R16A, HAPSTR1, SLC39A9, MYL12A, LRIG2, FUT8, SEMA4G, NCBP1, TMEM196, F11R, DACH1, SIK2, CHD7, HPN, HNRNPA0, TTR, POLL, IRF2BPL, ST6GAL1, SEC22B, SNRPD2, ABCC5, CPA2, RYK, H4C9, JAG1, MMP15, BTBD7, C17orf100, PPP1R3C, SLC25A36, EIF1, DNMBP, MTSS2, PLEKHM1, DDX46, TRIB2, MRPL33, MRPL18, CDH10, TAF7, RDH10, CCNA2, STMN1, ZNF184, SLC38A7, LIMD1, EPHX1, YME1L1, SCARB2, PLD3, MBTPS2, CDK6, TMEM39A, SMPDL3A, FAM229B, BTG1, RIC8A, UBE2M, DNAJC13, UBE4A, RBMX, MRE11, ACOX3, PRR12, PRSS1, VAV2, TRIM26, NDUFAF4, RPL36AL, FKBPL, PRDM10, MFN2, MFAP2, SLC25A5, TSSC4, ATOSA, HS3ST5, NCSTN, PRR14L, ZNF608, NPC2, TMEFF1, BEX3, SHOC2, NFE2L1, ASCL1, MYC, GATA6, ICE1, COX14, DR1, CTBP1, CALM3, CHSY1, SELENOK, RCAN3, ATP2A3, H4C4, ACBD7, SDF4, XPO1, MT-CO1, TRAF7, MTPN, PPP1R10, MTMR6, MFN1, RBM19, SAC3D1, MAT2A, ELL2, NALF1, KPNA1, RPN2, MINDY3, ERLIN1, CERS1, CLDN12, SLC38A1, STX16, VPS37A, GPT2, TRMT112, TYW2, DOLK, DHTKD1, SLC39A10, ZNF189, NOP58, TGFB2, SUMO2, AIFM1, CNIH1, PYCR2, RASSF8, SCG3, SEPHS2, TRIP11, PIGP, NR2F1, COPS2, HMGA2, LIN28B, LRBA, RAD23A, H3C1, ZNF706, PDZK1, PREPL, TMEM230, CFAP107, RBBP6, SPTBN1, TMOD3, DAG1, CAMSAP2, ATXN7L3B, H2BC5, EXOC1, WDR41, MLLT3, LRRC56, PRCC, SEC16A, F10, NLGN1, PSMC5, MIF, MAST4, EXT1, PDE3B, SUPT7L, TRIM8, PPP1CB, PAK4, LMAN2, CPN1, NACA, C11orf71, PCDHA2, RPS15A, DEPTOR, AK1, RAB5C, COL12A1, TCAIM, G2E3, NDUFS1, FN1, NRCAM, COX7A2L, PAPOLA, PRP4K, ZNF426, MSL3, NDUFB11, ZNF732, GAA, EIF2B2, WDR54, SH3RF1, SEC13, TNRC6B, HOXA1, NCAPG, HNRNPLL, LRRC28, HCFC1, PHLDB2, MPV17L, ZNF718, OCLN, UBE2D3, DNAJB6, FBXL19, PYURF, H3C6, TRIM28, DNAJC3, RNF20, DCBLD2, CDK13, MAN1A1, KXD1, WDR45B, CENPO, ACTR8, ZNF22, DNALI1, LPGAT1, HNRNPD, COL4A6, XPO6, YIPF4, ZCCHC17, PAGR1, MCM3AP, SMCHD1, CARNMT1, CDK17, GPRC5C, COPS8, FZD3, KARS1, DLL1, RRM1, TBC1D22A, PDIA4, GCNT1, SH3BGRL2, AUTS2, MT-CO2, CMSS1, ENPP2, WASF2, DHX16, STAU1, BEX1, PAK3, AKAP11, MGAM2, TM9SF2, TSC1, SRSF6, MT-ND4, RNF138, RWDD1, KCNJ6, RRS1, SNRK, NHLRC2, RNF220, DCLRE1B, LIX1L, MSL1, FRAS1, COL18A1, PLAAT5, DSP, SCG2, ABL1, TTLL5, MCM6, LGR4, MAP1B, ARMC1, GNL1, ACTMAP, GFPT1, SPPL3, CDC26, ATP5F1E, TRAPPC6B, ZMYM4, TCAF1, CHGB, CIAO2A, MRPL30, SLC23A2, MOB3B, PIK3R4, DYNLL1, ERGIC2, COX8A, SLC30A5, TMEM259, GTF2I, DCC, DSC2, PSMA7, RPP14, LAMTOR3, MSH2, TUBB2B, C5orf24, TMEM50A, TBCK, HEPH, KAT6B, RPSA2, ZNF883, ST8SIA3, F2, DIS3, CHD2, MFNG, FASTKD2, BFAR, SIX5, SLC16A12, ZNF561, SLC7A8, COX16, IRF2, GDPD5, ASF1A, SQLE, TUBA1B, LYPD6B, EID1, TPMT, SRSF9, ARMCX5-GPRASP2, CDO1, MRPL42, NUCKS1, SRGAP2C, PPIA, SIRT2, ACLY, HMGCS1, H4C2, USF1, EOLA2, TMTC3, NDUFB9, SFXN2, MATR3, GNB1, DUSP14, SLC39A7, ETNK2, CDR2, DHX32, RNF26, CHD9, PRMT2IP, PABIR1, CCNJ, INPPL1, MID1IP1, PCGF3, HMGCR, MARCKSL1, TGFBR3, MAML2, APBA3, WBP11, CUTA, LMBRD1, TPT1, ARCN1, DPYSL2, CYP51A1, GRK5, MX2, CDC42EP3, MRPS15, ACVR2A, PDIK1L, CHAMP1, NEUROG3, BIVM-ERCC5, NR2F2, FBXO11, ROR1, TES, ATP5MJ, ADIPOR1, OSBPL8, PTEN, VPS39, SH3BGRL, ZDBF2, CALU, ALG12, KLF13, ZNF800, AFDN, CPE, SVIP, NUDT21, CNOT7, WDR7, CASK, ERH, CGN, POMK, ZNF611, TBC1D14, TLN2, PEBP1, ALDH1B1, FNDC3A, RSPH1, SYNGR2, ABT1, MRPL51, TMEM59, NDUFA11, VAC14, CLIP2, STT3A, RCBTB2, GABARAPL1, POLR2G, CREBBP, RBM18, HSPB8, DGCR6L, CIRBP, USP6NL, LRP5, B2M, CARD8, ASAP1, HPS4, HNRNPF, TIMELESS, NKAPD1, TVP23B, TOP2B, CAB39L, SMAD6, PGRMC2, FDX1, SELENOP, RNF141, DNAJC16, FAT3, EGLN2, USP21, EFCAB14, MATN2, UBIAD1, ARRDC3, DNAJC4, DNAJC30, WAPL, MRPS7, STRAP, ECT2, MTA2, ENAH, RAMACL, DUT, ATRN, NKX6-1, PHF10, ATP6V1C1, HCCS, SGMS1, PAG1, CBX1, STC2, FLRT2, ZNF620, PELO, RNPEPL1, COL26A1, MRPL13, SMARCD1, ARL15, ARHGAP33, KPNB1, CDK4, UHMK1, PAPOLG, RB1CC1, FBH1, ZFP69B, NECTIN1, ZNF322, SATB1, KRABD2, TMEM208, XRCC6, FEV, H2AX, RNF167, ATP5PF, ERICH5, BBIP1, FAM124B, NARS1, RPL35A, N4BP1, EGLN1, C14orf132, HADHA, STK24, CBX5, GPR160, TSPAN14, INSIG2, ACAA2, PRRC2B, PRPS1, NDUFAF8, TUBB, ADD3, LRRC8D, MAN1A2, CNOT6, DNASE1, MRPL20, MEGF9, MAP2K6, ORMDL1, UNC13B, H2BC7, DTX3, NBR1, ATF4, RPL9, AGO1, ALG1L2, UBE4B, DNAJA2, SAR1A, PSMA4, TMEM184C, MARCHF8, WWC2, TSPYL2, RAPGEF6, TRIM13, RCN1, CDKN1B, PICALM, SLC71A1, DHX9, SREBF2, ATP2B1, ITGB1, DUSP16, DCAF16, MRTO4, CRLS1, MARVELD2, ZUP1, RNF43, MAOA, NET1, TP53INP1, H2BC8, PLAC8, PCNX4, HACD3, TMEM115, LAMC1, LBR, EBP, MT-ND5, THRB, ARFGEF1, WTAP, TPST1, ARMCX2, LMBRD2, PAM, CBFA2T2, NPM2, EP300, ZNF287, ANKRD13C, PDE3A, TSC22D2, UBA5, METTL13, TMEM181, SPINK1, ZDHHC6, NDUFA1, LRP1, NUP50, PANX1, GMPR2, UBA52, GTF3C6, SH3PXD2A, CHGA, NRSN2, SYT16, TAF3, RGS17, TBC1D5, SLC35F5, OSTF1, SPATA2, EEF1A1, ZNF484, TMEM9, ZNF143, ZNF384, FDPS, FREM2, MACO1, ZNF808, DCX, MPHOSPH9, ZNF592, HNRNPA1L3, HNRNPK, RAMAC, ARL6IP5, TAF12, TAF9B, ZMPSTE24, KDM4A, SF3B3, SELENOF, ZBTB17, ARHGEF12, INKA2, ARL4C, C19orf53, SOX12, CARHSP1, TULP4, WDR82, CCNC, ZFYVE1, FAM167A, MET, SLC9D1, ZNF24, RBP1, IPO11, GSR, PDIA3, CLCN3, DEMA1, HNF4A, CFL1, SERINC3, CNIH2, ARHGAP28, DEDD, TMEM131, NRDC, RALGAPA2, THOC7, CLASP1, CAMK2N1, IGF2BP1, TTC3, PPP1R8, NDST1, UBC, EIF1B, TTC27, ZNF260, ONECUT2, FEM1A, MYO5C, COX4I1, CEBPG, ACP1, ZMYM2, SPRED2, MORN2, TRIM50, UBL3, RPN1, CDC42BPG, BNIP3L, UTP3, LRIG3, DROSHA, PPIP5K2, EFNB2, THOC6, ZNF770, PDLIM5, CMTR1, SPATA13, ST14, GNAI3, ATP5MC3, LURAP1L, MEST, TET2, FUNDC2, VTN, SEMA6A, FAN1, TOM1L1, MT-ND6, VSNL1, ZNF354C, CASD1, METTL2A, C1D, MIS12, H2BC6, MAP2K2, ASCC3, ACTR1A, TMEM178B, RAB5IF, NHERF1, UBE2Q2, FAM204A, EVL, CBS, NICOL1, COA6, PIP4K2B, ISCA1, CAPSL, SPINT2, ARID3A, ETV6, SLC35B4, GALC, OTUD4, COL4A5, MBTPS1, LMO3, PDXK, RBM15, CLIC1, NOP10, MAGEH1, RXRB, RBM3, KCNH1, DAPK1, TSHZ1, ARF6, CNOT9, RNF121, MMUT, TRIM39-RPP21, LHFPL2, CDK2, RPL11, CERT1, DENND4B, GOLGA7, MPRIP, CDR2L, PPP2CA

Column: 41467_2025_56543_MOESM5_ESM.xlsx-RibORF_ncORFs_Panc-gene_id; 41467_2025_56543_MOESM5_ESM.xlsx-RibORF_ncORFs_Panc-gene_name
Genes (131): TMEM170A, DIS3L, SNX14, CAMSAP1, CLN3, CCAR1, UBE2F, IKBKB, GALK2, POLM, PDCD2, INF2, WDR13, EI24, SERPINB6, TATDN1, ZNF649, UBA5, NDUFA12, HNRNPH1, GRIA2, CNPY2, ZNF83, FLYWCH2, PBX1, TFG, NUP50, SMARCAL1, CTSH, IRF9, IMPA2, ZNF793, JKAMP, ACADM, REPIN1, TATDN3, CTNS, BAIAP3, MACROH2A2, SAXO6, EDARADD, UCHL1, SEPTIN7, HSPA9, TRIM2, POMGNT1, MRPS28, SLC35B1, PLCG2, ZNF586, NCAPG, OPN3, RUNX1T1, WSB2, GPX4, HMG20B, NBPF14, TMEM161A, CRYZ, ARHGEF7, EXOSC2, FIG4, PRKRA, CORO7, DNAJB4, PCBP4, ISX, DMD, RARS2, ATP5F1A, CLDN7, SUPT5H, QDPR, RLIM, ZDHHC3, UBE2V1, GSTM4, TBCEL, TRIOBP, NBPF26, PITRM1, DDX19B, WDR45, SKIC3, PRKAG1, RAB9A, RPS2, GATA4, TUBB8, CACNA1A, HSD17B4, CRELD1, ACO2, HSF1, P4HB, FYRD1, LIG3, ELP5, RAB5A, MPDU1, BCAM, PRKAR2B, TENM4, SIMC1, NEU1, ZNF90, TCP1, DDAH2, ABCC8, CEP63, BACE1, NECAP2, GOLGA4, SEC22C, MOK, IDE, GGCX, UBALD1, SLC37A4, YY1AP1, BBS1, FAN1, CHMP1A, NOP2, RUSC1, GSTM1, DEPP1, KDM2A, DCAF8, NDUFS1, SLC35B2

Column: 41467_2025_56543_MOESM6_ESM.xlsx-DESeq_MBL-Unnamed_7
Genes (109): SLC1A7, CLIP2, SLC35F5, ADM, NDUFAF6, ATP1B1, PARD6B, BCO1, CDH2, UBTF, PHF10, RNF13, CDIP1, USP47, GLMP, B4GALNT1, NAPB, BTBD7, TEX2, PDE6A, KIAA1614, BOLA1, ASDURF, NEUROD1, SYNPO, CHN2, ACAA2, SMARCAD1, CC2D2A, SIX3, EEF2K, DUS3L, ICE2, ANAPC15, AMIGO2, TMEM38B, KCTD12, ARL4D, FRMD6, SLC3A2, STS, KRT8, HDAC5, DOT1L, A4GALT, TMEM98, AHNAK, PXYLP1, MFNG, GTF2H4, UBE3A, ARHGEF9, CCNB1IP1, SLC37A4, PGPEP1, MT2A, MED24, NRL, GAS6, PRR5, FUZ, SESN3, USP32, JMY, DUSP4, WASF3, ASNSD1, PEG3, FAM13A, CHMP2A, RCBTB1, EDA, PKDCC, LRP1, HMBOX1, ADAT1, SLC25A39, EI24, ZNF749, USP10, GPRC5B, MGAT5, FYN, ZDHHC22, SAT1, MAGEA11, PIGN, PTPRF, OCIAD2, CTSV, PTPN13, TWF2, WWTR1, PEPD, OPTN, IDH1, NDRG1, TEAD4, SYT1, RCHY1, PRKAG1, ZNF747, CMSS1, ZSCAN21, ACVR2B, ARL4C, PCBP4, GADD45G, PRR5-ARHGAP8

Column: 41467_2025_56543_MOESM6_ESM.xlsx-Spearman_Low_MYC-Unnamed_6
Genes (22): GNB1, AGGF1, GTF2H4, BAZ2A, MPHOSPH6, ASNSD1, AFG3L2, MTMR2, TMEM60, ACAT1, PLEKHM1, GNPAT, DEPDC5, TEN1, PITHD1, TMEM208, CENPL, VDAC2, ZC3H7B, MED1, TCP1, CDIPT

Column: 41467_2025_56543_MOESM6_ESM.xlsx-Spearman_High_MYC-Unnamed_6
Genes (16): ZCCHC7, RAB5IF, XPO6, ARL5A, ARMC1, NIPA2, RPS24, USP47, TOX4, PAK2, RABEP1, USP10, EIPR1, IWS1, GINS1, TRABD

Column: 41467_2025_56543_MOESM6_ESM.xlsx-Spearman_Inverse-Unnamed_6
Genes (7): ACAT1, RPS24, GTF2H4, TCP1, MPHOSPH6, XPO6, DEPDC5

Column: 41467_2025_56543_MOESM7_ESM.xlsx-DESeq_MBL_String_interactions-node1; 41467_2025_56543_MOESM7_ESM.xlsx-DESeq_MBL_String_interactions-node2
Genes (42): PRKAG1, PARD6B, KRT8, MT2A, GTF2H4, IDH1, OPTN, FRMD6, UBTF, JMY, NRL, RCHY1, LRP1, PTPN13, PTPRF, UBE3A, HMBOX1, PDE6A, SLC3A2, CDH2, TEAD4, PRR5, SLC1A7, B4GALNT1, ASDURF, EI24, DOT1L, ACAA2, SESN3, ASNSD1, SIX3, USP47, WASF3, EEF2K, USP32, FYN, WWTR1, SAT1, USP10, FUZ, NEUROD1, MED24

Column: 41467_2025_56543_MOESM8_ESM.xlsx-RiboTIE_MS-gene_id
Genes (21): ACAD8, TIAL1, CCDC134, TRIM24, RBM10, YWHAE, LGALS1, RBMS1, USP7, CLEC2D, SCRIB, PPP1R14B, HSPH1, MICOS10, PHF10, BAG6, SYNCRIP, ZNF717, PIDD1, RPA1, PA2G4

Column: 41467_2025_56543_MOESM8_ESM.xlsx-RiboTIE_MS-gene_name
Genes (22): TIAL1, LGALS1, BAG6, HSPH1, PA2G4, PIDD1, YWHAE, RPA1, NBL1, RBMS1, ZNF717, PHF10, PPP1R14B, SYNCRIP, RBM10, MICOS10, SCRIB, USP7, TRIM24, CLEC2D, CCDC134, ACAD8

Column: 41467_2025_56543_MOESM8_ESM.xlsx-RiboTIE_CRISPR-gene_id; 41467_2025_56543_MOESM8_ESM.xlsx-RiboTIE_CRISPR-gene_name
Genes (67): ASNSD1, SMG7, TBPL1, BMP7, NCKAP1, USF1, NRAS, RIOK1, NCK2, ETF1, PPP4R2, USP32, KLF9, IBTK, PTPRF, SLMAP, MLEC, NPR3, DCAF8, PPM1B, DYRK2, PREB, HRAS, CNOT6, GSK3A, ZBED3, YIPF1, PAFAH1B1, PKDCC, RPS14, MAPKBP1, NIPAL3, NCOR1, AGGF1, FJX1, CNOT7, PSMA5, EXTL2, ATG4D, KIDINS220, WIPI2, CDC27, PRELID1, USP8, ERO1A, FDPS, ZNF142, ACBD5, KIAA1191, TOR1AIP1, FAM131A, TUBA1B, SLC35A3, SLF2, PLXNB2, ATG10, RPS24, RHEB, STYX, HERC4, POLR2A, SEC31A, RPLP0, NAP1L1, FZD1, ATG4C, SSBP3

Column: 41467_2025_56543_MOESM8_ESM.xlsx-ORFquant_MS-gene_id; 41467_2025_56543_MOESM8_ESM.xlsx-ORFquant_MS-gene_name
Genes (12): CACTIN, PIDD1, CALM1, RBMS1, EFEMP1, PAICS, BEND4, ZNF717, PHF10, ACAD8, ZFTA, BTBD8

Column: 41467_2025_56543_MOESM8_ESM.xlsx-ORFquant_CRISPR-gene_id; 41467_2025_56543_MOESM8_ESM.xlsx-ORFquant_CRISPR-gene_name
Genes (120): CDC27, NF2, C6orf62, HERC4, PAFAH1B1, CEP63, ELFN2, PRELID1, MRPS17, NCOR1, PEX26, ZBED3, SOX12, PLXNB2, PTPRK, KIAA1191, ADAMTS4, BDP1, CDC42BPA, NRARP, CAB39L, NUDT4, CENPN, STYX, WAC, MEGF9, ADAMTS9, HRAS, EXTL2, DTX4, MLEC, ANGEL2, ZFP69, NIPAL3, SEC31A, MTF1, YIPF1, PPM1A, USP1, RPS24, NR2F2, BPTF, NR2F1, GRAMD2B, LMTK2, CCDC71, PTPN4, DCAF8, ISG20L2, PREB, CCDC88A, GMCL1, SMG7, AKT1S1, EYA3, B3GALT4, WNK1, PRKX, BBS9, ZNF142, HDAC5, GATA2, ASNSD1, USP8, MAPKBP1, ZNF668, AGGF1, IRS1, EYA4, CNOT7, SLC30A1, AKAP10, ANKRD12, RIOK1, TBPL1, RHEB, USF1, RPL34, ETF1, WIPI2, ANP32E, CNOT6, USP32, EVL, NBPF3, PDZD8, DEXI, NPR3, SLF2, FAM131A, CTBP2, ABHD13, MAF1, PKDCC, PTPRF, RPLP0, RELL2, TRERF1, KLF9, FJX1, PPM1B, SLMAP, ATG4D, PELO, SLC30A9, E2F1, MAPDA, B4GALT3, FZD1, ICE1, NRAS, NCK2, DYRK2, TOR1AIP1, FDPS, CHTF8, SEMA4D, ZNF883, IBTK, FOXN2
